Paper: PMC6097243
Source: Rummagene, which extracts columns of genes from supplementary tables. Genes are given as human symbols even where the study used another organism, and not in the table's order.

Column: v1.xml-TABLE_2-Systems
Genes (28): PTEN CHEK2 STK11 CDKN2A SMAD4 NBN SPINK2 APC FANCA GGT1 TP53 PMS2 FANCC EPCAM POLQ FANCM CFTR MSH6 PALB2 ATM FANCG MLH1 POLN BRCA2 CTRC BARD1 SPINK1 MSH2

Column: v1.xml-TABLE_3-Gene_Symbol
Genes (22): CDKN2A FANCC PALLD FANCA BARD1 STK11 BRCA2 CHEK2 MSH6 CFTR APC ATM BRCA1 PRSS1 PMS2 NBN TP53 MLH1 PALB2 MSH2 SPINK1 FANCM

Column: v1.xml-TABLE_4-Gene
Genes (7): BRCA2 BRCA1 CHEK2 CDKN2A ATM PALB2 SPINK1
